Paper: PMC7560451
Source: Rummagene, which extracts columns of genes from supplementary tables. Genes are given as human symbols even where the study used another organism, and not in the table's order.

Column: gi-2020-18-3-e27.nxml--Gene_nearest_gene
Caption: in HWE and none of the variants studied showed monoallelic condition. As shown in **Table 3**  The allelic distribution of the variants genotyped in cases and controlsCOBLL1GRB14RBMS1THADAPPARGADAMTS9IGF2BP2AGCDKAL1JAZF1SLC30A8TP53INP1CDKN2A/2BCHHEXTCF7L2CDC123HNF1ATSPAN8HNF4A
Genes (17): ADAMTS9 CDC123 CDKAL1 COBLL1 GRB14 HHEX HNF1A HNF4A IGF2BP2 JAZF1 PPARG RBMS1 SLC30A8 TCF7L2 THADA TP53INP1 TSPAN8
